Source: Rummagene, which extracts columns of genes from supplementary tables. Genes are given as human symbols even where the study used another organism, and not in the table's order.

Genes (16): F10, KRT3, NDUFA5, KRT15, KRT25, KRT4, F12, KRT5, KRT20, PLEKHM1, ATP5PF, F9, HMX1, KRT9, KRT16, KRT10
Column: Table_1.DOCX-0-Strains
Caption: screened using the BLAST program. The sequence of strains was uploaded in the GenBank (**Supplementary Table 1**)  Click here for additional data file

Genes (8): KRT9, KRT3, F10, HMX1, ATP5PF, KRT20, KRT16, KRT25
Column: Table_1.DOCX-1-Strains
Caption: screened using the BLAST program. The sequence of strains was uploaded in the GenBank (**Supplementary Table 1**)  Click here for additional data file

Genes (16): KRT15, KRT10, ATP5PF, KRT25, KRT9, F10, F2, HMX1, KRT4, KRT20, KRT5, PLEKHM1, NDUFA5, KRT16, KRT3, F9
Column: fmicb-12-756519.nxml--Strains
Caption: As shown in **Table 2**  Adhesion properties of B. longum subsp. longum strains: Cell surface hydrophobicity of in xylene solution and ethyl acetate solution, and adhesion property of B. longum subsp. longum strains to HT-29 cellsH6K5F10H1K3K10K4I9K25F2K13B2K2I2K8F9B5F1B13K15F6K9K16K20BB-12

Paper: PMC8593421
